Paper: PMC8184780
Source: Rummagene, which extracts columns of genes from supplementary tables. Genes are given as human symbols even where the study used another organism, and not in the table's order.

Column: 41467_2021_23641_MOESM8_ESM.xlsx-Figure_6-Unnamed_0
Genes (13): S100A8, S100A13, S100A9, SPRR1A, SPRR1B, S100A16, S100A11, S100A3, S100A6, S100A4, S100A14, S100A10, S100A2

Column: 41467_2021_23641_MOESM4_ESM.xlsx-Sheet1-Extended_datafile_1; 41467_2021_23641_MOESM4_ESM.xlsx-Sheet1-Unnamed_4
Caption: Supplementary Dataset 1
Genes (1779): KMT2E, PPIA, LAPTM4A, TACC2, MTLN, PLOD3, PSMC1, PPFIBP2, CCDC47, ENO1, NCOR1, RPS2, SF3B6, GOLGB1, CD9, RACK1, CALM1, TBCA, CTSE, CMBL, GSTO1, XRCC5, RAN, PHF3, GALNT2, ATP5PO, CHD2, PSMC5, COPE, CARMIL1, ANXA5, XRCC6, PARK7, CDC42EP1, ACADVL, CCDC186, LSM5, ELOB, PRRC1, PKM, SRP14, AP3D1, TXNL1, COX7C, HSPH1, IDH3B, HADH, PTPRF, ZMYND8, WAC, H2AZ1, LGALS9, SLK, SLC25A1, FUS, QSOX1, CD151, REPIN1, FBP1, OCIAD1, NASP, RPS14, SLC30A9, SLC44A2, AKR7A3, IMMT, ZFAND5, SRPK1, GPAA1, PPP2CB, PAK2, MAL2, SNRPG, COPS5, PPP1CC, CAPG, HES1, SARS1, PTCD3, ALG5, SKP1, CYSTM1, SCNN1A, ACTB, NME1, CHCHD2, SRSF7, TBL1XR1, HEXA, CSDE1, NQO1, NOP10, NOP56, APEX1, TES, G3BP1, TMEM54, PHF20L1, ATRAID, UBXN4, RPS4Y1, DDX1, COX16, ERBB2, PSMB4, IFITM2, CRYBG1, TMEM258, PLEKHJ1, RPL8, DDX3X, BUB3, NIPBL, SEC61A1, SPTAN1, VPS13C, SREBF2, RPL30, EMP2, WNK1, EZR, SERINC3, PRDX5, AKAP13, MRPL51, RPL23, MIER1, TKT, EWSR1, PGK1, KLF5, ERP29, NDUFV2, STAU1, CSNK1A1, ELAPOR1, VPS29, SSB, PSMD13, SFT2D1, NDUFB5, PDLIM5, CTDSPL, PSMD14, SDF4, PRMT1, EIF5A, SPCS2, SH3GLB1, RPS27L, PCM1, DHX15, AURKAIP1, NHP2, FTL, FUCA2, UBR4, RPL39, PDLIM1, CDK2AP2, PPP1R1B, PPCS, NDUFA12, PERP, TMEM63A, SLC35A4, PDIA3, ANXA11, PARP1, GALNT3, POLR2L, PRDX4, NPTN, MYO5C, ZNF326, CLTA, RPL34, MT2A, FERMT1, DUS1L, NFIA, UXT, DNAJA1, TOX4, PKN2, AP1G1, P4HB, PNRC1, PRKAR1A, FSAF1, PPP1CB, ADIPOR1, ETFB, ACSL5, UBE2J1, SELENBP1, SULT1C2, CHD4, TMX2, PCNP, TMUB1, MRPL33, AOPEP, PNP, NSD3, SENP6, NDUFA13, CAPN2, HUWE1, ITGB4, ACP1, NDUFB9, TMED10, DBI, MUC13, BAIAP2L1, DDX56, TRPM4, PGRMC2, CLDN4, ACSL3, KPNA6, COX8A, RAB10, BRWD1, JPT1, VCP, NACA, CDC42, MESD, EIF4E, ABHD17C, EIF4A3, IDH1, EPHX2, POMP, ECHS1, NBEAL1, SHISA5, ACIN1, GADD45GIP1, CDK5RAP3, SEC11C, NKTR, PCGF3, OGT, ABHD14B, IARS2, TSTD1, ADH5, AP2S1, RPS7, ADGRG1, CYP2S1, FAM162A, PLEC, RREB1, PSMA5, PSMG4, RAB11A, DST, CIAO2B, CORO1B, SOX4, RPS19BP1, XRN2, SBDS, AFF1, CES2, RPS27A, ID2, FUBP1, TMSB4X, MAT2A, SF3A1, SLC25A3, SEC13, CKMT1B, CTDNEP1, TMA7, PHGR1, GRHPR, DDX5, MAT2B, TPD52, EMC4, RPL6, NFIB, COX6B1, NAA38, PCBD1, DEK, PSMA3, BKGD, PFN1, GABARAP, CYBA, SDHB, STMP1, OS9, THOC2, RPL32, INF2, NDUFB2, DDB1, CHP1, HNRNPA1, EIF1AX, IER2, PSMD1, DPM1, IST1, DMBT1, ATP2A2, RAB1B, FBLIM1, UBA52, HYPK, SYAP1, ATP5ME, TCP1, ADAR, RABAC1, KDM5B, CALML4, CST3, FRYL, TRAPPC1, ANP32A, GFPT1, YBX1, POF1B, RNF213, CCT8, DNAJB1, NOL7, CYC1, UFM1, SEC31A, FAM120A, SKIC3, FAM177A1, TMEM219, SP100, RPL29, MZT2B, RPL31, UBL5, RAD23A, MARCHF6, PSMA1, GLG1, ENAH, RPL35, DYNC1H1, DNAJC10, CYCS, NME2, ATP6V1E1, CLOCK, ATP5MC1, RBM3, LAMB1, TIA1, RANBP1, APRT, GRINA, RAC1, PIM3, COMT, VDAC2, AP3B1, NEMF, ANXA7, SF3B2, NSA2, BANF1, COX4I1, NAA50, ARHGEF12, BPTF, REG4, ROCK2, EIF5B, KMT2A, RPS5, TMBIM4, MYO6, TPM1, EIF3I, SEC11A, TECR, MUC1, RBMX, LAMTOR4, S100P, MYO10, SERP1, LMAN2, ANXA10, ZNF106, PSMD7, RBX1, ARID1A, EIF3F, AFTPH, LTBR, CHD7, ARHGAP18, RSRC2, RPN1, BAZ1A, PLD1, H2AZ2, YWHAB, FH, CASP4, DR1, RNF7, B4GALT1, POLR2B, RAD50, PHACTR2, GCN1, RNF149, FTH1, NDUFAB1, CA2, STAT6, ATP5PD, SAT1, PPARA, PRPF40A, UQCRH, BCLAF1, PPA2, SUMO2, SH3BGRL2, SCARB2, UBE2D2, SLTM, PSMB10, SLC40A1, HMGCS1, QARS1, TST, GATAD2A, CDH17, TMEM59, RPS29, OTUB1, RPL27, SDF2L1, UQCRFS1, MICOS13, SDHA, RPL11, SMC5, SNRPD1, EIF1, CTBP1, NDUFB11, LTAP1, SYNGR2, DNTTIP1, CCT4, BLOC1S1, SVIP, ASCC3, UBB, MRPS25, SSR1, AHCYL1, OST4, HNRNPUL1, NDUFA1, VPS13A, CLDN7, ABLIM1, TP53I11, PPP1CA, TMEM165, SYPL1, ARID4B, BACE2, PUF60, CNBP, MARCKSL1, OSTC, TRMT112, DAP3, EI24, TXNDC17, DICER1, COPZ1, HSPA4, POLR2F, BCAP31, DDAH1, IMPDH2, METTL26, CSTB, DDC, DHCR24, TUBB4B, WSB1, BBLN, CYB5A, RNF152, PWP1, STRAP, ZNF207, TCF3, C11orf58, SEC16A, CLUH, TWF1, C12orf75, STAP2, SDCBP, PLBD1, MDK, MBTPS1, CLNS1A, CMPK1, PSAP, GNAQ, MYO1D, PLPP5, SELENOS, EPS8, FBXW5, RBM6, SOD1, SEC61G, MVP, AUP1, PAPOLA, COX5B, NT5C3A, RPS12, CIRBP, SAR1A, FKBP11, SDHD, YY1, CANT1, FOS, ALDH2, SSR2, APLP2, SNRPD2, CTSA, COXFA4, PTP4A1, S100A16, ASL, RAB1A, SELENOH, TOB2, SCAMP2, TMBIM6, RHOC, TMEM87A, HSP90AA1, MISP, SERF2, SNX5, ANKRD11, SUCLG1, ATP5F1B, SNRPB, NDUFAF8, CYB5R3, ERLEC1, NOP58, REG1A, ANAPC11, HEBP2, NCKAP1, RPL41, GRSF1, DNM2, EIF4B, FAM3B, ASAH1, GOLGA2, CMTM4, TMPRSS2, TMEM167A, BAZ2B, TUBA1A, SPINK1, IVNS1ABP, SLC37A1, ETHE1, NDUFS3, ADRM1, DSP, CKMT1A, GAK, RPL18, SFPQ, COX17, RPL37A, BSG, GATA6, RRBP1, JAK1, UBE2W, UGGT1, MRPL41, RNF128, DCAF8, RTN4, IFITM3, GNA11, COX6A1, SLC25A5, TCF25, CAPN5, PRR15L, RBM39, SF1, POLD4, DCXR, CAP1, UBE2K, HNRNPM, LRPAP1, HNRNPH3, LARP1, MYL6B, ATRX, PPIB, ATP5F1C, COMMD6, EIF2S2, EIF4H, NUCLEOLIN, SRCAP, S100A10, MECOM, CIB1, ANKRD17, TMC5, SREK1, SPTBN1, SETD2, GTF3C6, MGLL, PAFAH1B2, RAB11FIP1, MYO1C, SRRM1, COPG1, TLN1, GNAS, VMP1, SEC62, PABPC1, FKBP1A, LARP7, ARPC5, CLSTN1, SFT2D2, HSD17B4, GOLIM4, KIF5B, TSPYL1, EDEM3, ENY2, NDUFV1, ARPC1A, ATP6AP1, ETF1, ISG15, AKR1A1, CNIH4, SP140L, NAP1L1, ITGA6, XIAP, CS, RAB7A, IK, SBNO1, RPL37, BUD23, RPL9, BUD31, PSENEN, KARS1, PRKAR2A, DPY30, IDH3G, SLC30A7, TCERG1, HOXA13, PSMA7, PTP4A2, CTSS, SUPT5H, CHD9, EML4, HIGD2A, RERE, SENP5, C9orf152, SRSF9, HADHA, OCIAD2, COX14, RAD23B, RALGAPA2, TXLNA, UQCRHL, ESRP1, CDC123, MRPS5, APP, MAP4, TMEM123, HNRNPA3, COPS9, LRP10, H3-3B, SRSF1, ENSA, NBL1, SMARCE1, SMARCC2, DDOST, SNU13, MRPS7, DNAJA2, SCFD1, MLEC, LIMA1, EP300, GLO1, CERS6, TCEA1, CD63, NPEPPS, BTG1, ATP5F1A, TIMM13, ATP1B3, HMGCS2, TPT1, TMED9, SELENOT, EIF2AK1, GOLM1, MRPL3, ATF4, MIMS2, MAP2K3, TGOLN2, PNKD, SCAND1, PLEKHA5, USP7, BRI3BP, TM9SF3, SSR3, NIPAL2, ANPEP, USO1, UBAP2, CCDC25, KPNB1, UBR2, TDG, AZIN1, EIF5, RPL12, HIF1A, ALDH3A2, MKNK2, BAG1, C1QBP, KDELR2, RWDD1, EEA1, CFI, GRN, VPS4B, DAP, LAMP2, USH1C, METAP2, FLNB, DHX30, CAPZB, CAMTA1, ANXA2, GATM, RPL36, SLC22A23, ASPH, SNX3, SF3B5, TSPO, HDAC2, ZNF24, SETD5, DNAJC8, ETFA, PCBP2, PPP1R14B, HSP90AB1, SPCS3, EIF4A1, ACTG1, AGPAT2, GTF3A, DAZAP2, CTTN, HSPD1, PPP2CA, BCAS1, RPL5, UBE2G2, FCGRT, SEPTIN2, RNPS1, ARCN1, TM9SF2, ARPC3, PSMD11, CTNNA1, DDX46, PFKL, VDAC3, TTYH3, HNRNPDL, COA4, UPF2, MPHOSPH8, YIPF3, IRF2BP2, ARF1, PDCD6IP, GUK1, MKRN1, KLF4, KRTCAP3, EPRS1, HNRNPU, MIA3, CAPN1, PFDN5, TMEM98, PARP9, NDUFA5, CDS1, PRSS8, PPP2R1A, LUC7L3, CBX5, ST13, MACF1, PPIG, ITGB1, GSPT1, SLC38A2, TSPAN8, JTB, TOP1, WFDC2, TAGLN2, ADD1, HNRNPF, RPL22, H4C3, GPX2, NUCB2, CCNI, NDUFB4, KIAA1217, COPA, RPL13A, MRPL27, PHPT1, CLINT1, R3HDM2, WDR1, OXA1L, RPS27, GSTO2, MCCC2, PSMB5, AFMID, PPP6R2, PROM1, NDUFV3, SNX17, GOLGA4, TRA2B, LMAN1, FAU, MRPL52, RTF1, EIF3D, CALM2, EIF4EBP1, GNG5, FAM3D, STARD10, CDC50B, EIF3A, SMG1, YTHDF2, DNAJB11, TAF10, TRIM28, AGR3, CREB3L1, ARHGAP5, ASS1, SERPINB6, GBA2, PANK3, RHOA, RPN2, CLCN3, C12orf57, PET100, ZRANB2, RANBP2, TPGS2, TFG, ANAPC5, AOC1, PTBP3, RPS19, ALDH1A1, POLR2I, PGAM1, CLK1, ONECUT2, HNRNPAB, ERH, COA3, HIGD1A, ATP2B1, COX7A2, RPS15A, PTBP1, RPL23A, RAB25, SH3BGRL3, ID1, ACTR3, INTS10, DNAJC15, SEPHS2, TJP2, SNRNP200, SRRM2, PON2, ALDH18A1, CSRP1, DDX18, SMU1, RCN1, TSPAN1, C19orf53, MT1E, PYGB, GALNT1, ARF6, EIF4A2, TRAK1, SLIRP, RETSAT, PCBP1, MDM4, AKR1C3, PSMD4, NANS, MICOS10, TMEM45B, CAPN8, NUCB1, MICOS10-NBL1, HERPUD1, EEF2, NDUFA9, BLVRB, GLB1, DYNLL1, PNN, LSM4, PHB2, SCAF11, ANXA4, ATG3, RAB14, CHMP2A, ELF1, ARHGAP1, TMEM205, HMGA1, HM13, YIPF4, PRELID1, ARF5, SEM1, MUC5B, ARHGDIA, ZCRB1, CD74, BTF3, RPS4X, VAPA, SNRPE, AP1M2, C19orf33, LSM7, ZC3H13, PDXK, RPL26, CTNND1, LRBA, EIF2A, CKAP4, CHD1, SNX1, TCF12, GORASP2, ARID1B, COX6C, GSTP1, CAPZA2, SMIM26, LCN2, SRP72, HP1BP3, RPS15, CXADR, SPTLC2, CLPP, ARFGAP3, BTN3A2, SLC25A37, RAD21, PDCD4, CAPRIN1, PAIP2, CIAO2A, EIF3E, HNRNPA0, RPL13, ATP5MC3, TAX1BP1, ETNK1, UBE2D3, HNRNPA2B1, DENR, UQCRC1, LMO7, COPS6, TIMP1, RPSA, ITPRID2, GNB2, UBE2I, HDAC1, RPS6, SMIM24, TAOK3, SLC35A3, CTSD, RAB6A, ATP5MC2, GAPDH, SERINC2, ZNF638, SET, NDUFS7, NDUFB10, ATP5PB, CENPX, ELOC, PUM1, TIMM8B, TOMM7, KRT8, ARGLU1, S100A14, TPI1, DAD1, C9orf78, CLRN3, RPL4, PPA1, CD82, PBRM1, BIRC6, ARPC4, PPP3CA, MBP, TMEM248, TRIM2, RPS11, NUDC, PKP3, UBE2N, TMSB10, SEL1L3, LEPROT, MPDU1, NDUFC1, YWHAH, ACAA2, BZW2, EIF3L, RPL10, MDM2, ELF3, TXN, SNRPD3, CSNK1D, SCOC, SLC3A2, SNRPF, RPLP1, DCAF7, PSMB2, ILF3, AFF4, EIF2S3, SERBP1, SCYL2, KMT2C, RALY, LSR, RBM25, SMAD5, SRSF3, DDX17, COPB1, DPM3, CCNL2, ERGIC3, MAGED1, LLGL2, NDUFC2, CYB5B, TNFRSF11A, PSMB1, PABPN1, SPINT2, CTBP2, XPO1, SNX22, FDX1, LRPPRC, TMPO, REST, EDF1, ATP6V0E1, CD164, PDCD5, RAB2A, GPBP1L1, NUCKS1, MRPL20, AIMP1, CSTF3, SON, TMEM14B, NIFK, STT3B, JUP, ERBB3, AHCY, UQCRQ, TOMM5, LGALS3, LAD1, GIGYF2, TXN2, N4BP2L2, HDHD3, DNPEP, MMADHC, LEFTY1, MPC2, NUTF2, RARS1, SMIM14, PHACTR4, CLDN18, MRPS16, MUC3A, C2orf68, PTRHD1, CD2AP, TMEM214, DYNC1I2, AP2B1, SRI, ABI1, RBM5, MPHOSPH10, SMARCA4, EIF3M, TARS1, MYH9, DYNLRB1, MORF4L1, ANKRD10, PEBP1, IWS1, SND1, PPDPF, CPNE3, TTC3, CD44, JUNB, STK24, MPZL1, CDC42SE2, SRSF11, MATR3, RBIS, AP3S1, YME1L1, IQGAP2, SEPTIN7, MT1G, SPEN, GSN, RNASET2, RSL1D1, CCT3, GPS1, PIK3C2A, MAP1LC3B, PLXNB2, EIF4G1, HNRNPC, GNL3, ITM2B, IP6K2, RPL14, HSPA9, SPATS2L, S100A11, GCNT3, TRIR, HNF4A, WASF2, PTMA, RPS23, RER1, TSPAN15, AP2M1, MIS18BP1, ATP5PF, ERN2, ARFGEF1, IDH2, ERP44, ILF2, PNISR, CEMIP2, PHB1, S100A6, PRELID3B, RNF145, MTUS1, DHX29, STMN1, PSMG3, FAT1, C6orf62, LAMTOR5, PTTG1IP, ETS2, SNRPC, CALR, NDUFS2, SRSF5, DDX21, HDGF, RPL7, CALM3, TRIM25, STAT3, VPS35, ZBTB7A, TMEM50A, GIPC2, ATP5F1D, PRP4K, CEBPZ, PRDX6, ZC3H15, CFL1, RPS24, IQGAP1, NFE2L2, ELOVL1, SUMF2, ZC3H11A, EFHD2, PRR13, TAF1D, RPL38, RPL15, CBX3, RTN3, GNB1, PRDX2, HDLBP, KDELR1, NBR1, ARL1, KLF3, NDFIP1, CCAR1, GHITM, SLC39A14, HID1, NDUFB7, RIOK3, AK2, TFF3, CCDC124, HSPA5, UGDH, TOMM20, ATP5MJ, EPCAM, MLF2, HMGN3, FAR1, AGR2, VDAC1, COX7A2L, CTNNB1, RPL36AL, LARP4, MTCH1, RPS26, OSBPL8, MGST3, NAPA, CRLS1, NECTIN2, PLPP2, SSRP1, UFC1, CCT6A, MT1X, TMED2, HIPK2, DPM2, HCFC1, MORF4L2, SRP9, LONP2, KCNE3, RPS10, TPR, DCTN2, KIAA0319L, MYH14, ARHGEF38, KRT10, PRKCSH, MYDGF, BLTP1, EIF6, RPS28, NDUFS8, KIF1C, AKAP1, NHSL1, RPL24, KRT19, RPS8, RABEP1, GOLM2, NARS1, ZFP36L2, MARK3, DOK4, OLA1, LRRFIP1, ACOX1, CAPZA1, PSMA6, MYL6, TPM3, MAP7, ACTR2, ADD3, NDUFS4, TMCO1, CD55, ASH1L, TOB1, SDC1, MRFAP1, MDH1, APEH, DIAPH1, SMARCC1, TSPAN13, WDR83OS, RPL28, HSD17B10, CAST, HNRNPK, AHNAK, FKBP2, CCNK, CCDC6, BCCIP, ZDHHC12, LAMP1, UBA1, KTN1, SOX9, TFRC, NHSL3, SCP2, RPS16, TPM4, MDH2, PIGT, DYNLT1, CNDP2, USP3, ST14, NDUFB1, TOMM22, ZNHIT1, TSPAN3, PDIA6, U2SURP, RBM17, TMEM230, ARPC1B, ITPA, PHF14, PLS1, AKAP9, MRPL21, BROX, TMEM14A, HSBP1, UQCC2, SELENOK, UQCRB, POLR2J, HNRNPD, UQCR11, SSR4, XBP1, RPLP2, EFCAB14, DDX27, RABGGTB, SARAF, CHMP2B, PYCARD, RDH11, RPLP0, RSRP1, MGST1, LGALS3BP, C1GALT1, MYL12A, MYRF, TMEM33, PIGR, SELENOW, PDS5A, LPP, NPM1, ARL6IP1, GPRC5C, MBNL1, PARP14, PSMD8, RPL19, HSPA8, TRA2A, HEXB, FIS1, STT3A, NHERF1, POLR2K, GALE, ZKSCAN1, VIL1, ATP5MG, CAPNS1, LYZ, MRPL57, PRRC2B, ARRDC1, SUB1, TUFM, TBCB, VASP, TUT7, NOP53, USP8, MTDH, AKR7A2, PDZD8, SAP18, GDI2, EIF3B, VAMP8, AGGF1, PRDX3, CTSC, ENOSF1, ABCD3, OLFM4, SF3B1, TNRC6B, RPL18A, WTAP, EIF4G2, BTG2, RBL2, KHDRBS1, RAB13, ACBD3, DLG1, AAMP, LDHA, CALCOCO2, NONO, HSPE1, PSMB6, GOLPH3L, GANAB, RSF1, CNPPD1, RPL27A, CCDC12, ATP1A1, PPP2R5C, PDAP1, FNBP1L, PUM2, SLC12A2, PAICS, SNAP23, MICU1, TMED3, SRSF2, ZFP36L1, ATP5F1E, FOXP1, SLC44A1, FAM133B, SRSF6, CDH1, CLTB, YWHAZ, GOLPH3, ZNF518A, ATP6V0B, PPP4C, CHCHD1, PJA2, WWP1, HMGB1, RPA3, TOR1AIP2, RTRAF, GOLGA3, GCC2, NDUFS6, TLE5, RPL10A, HADHB, RPS13, ATP5MF, TCF7L2, PSMB7, NDUFS5, SEC63, CNOT7, HSP90B1, DECR1, CDC37, RPL3, REEP5, NDUFA2, MRPS34, ATP6V1F, EIF4EBP2, LARP4B, CLTC, PTGES3, NUFIP2, EHF, MRPS26, MRPL22, FAM32A, PSMD2, TRIP12, POLR2E, LSM3, ARLN, NPDC1, ERO1A, PPP6R3, ANP32B, ALDOA, COX7B, LARS1, COX5A, CCT7, RPS20, EIF3H, SLC38A1, GMDS, MLPH, CCT2, TRAP1, SRPRB, HSD17B12, KRTCAP2, NDUFB8, SYNE2, ARHGAP32, SEC61B, G3BP2, RPL22L1, NDUFB3, CCNG1, DHX9, ZNF706, BZW1, NDUFB6, TMED4, TARDBP, PARP4, MST1R, RPS3, SSU72, ATP5MK, LRRC59, SEC24D, DAG1, MYL12B, HNRNPH2, HMGN1, GPRC5A, ARFGEF3, CORO2A, PPP1R12B, EIF4E2, ABHD2, CD59, TXNL4A, ABCC3, YTHDF3, TFF1, PSMA4, COPB2, U2AF1, TMEM141, PSMC3, GALNT7, TALDO1, FHL2, CD46, BRMS1, LDHB, SUMO3, KRT18, NUDT5, LMNA, PDIA4, USP53, MCM7, H3-3A, COTL1, ARL6IP5, SYNCRIP, TMPRSS4, GSTK1, NFX1, TRIP11, ANP32E, UBE2L3, CYB561, SPCS1, YWHAQ, EIF3G, ZC3HAV1, CD47, ATP8B1, DSG2, SDC4, MPST, NUMB, KRT7, NRDC, ATP1B1, TOP2B, GTF2A2, SERPINB1, NDUFA11, EEF1A1, PSME4, VSIG2, CPD, MCL1, ST6GALNAC1, UQCR10, HINT1, UGP2, GPX1, PLXNB1, CEACAM5, RPL7L1, SLC25A39, MIEN1, HECTD1, IER3IP1, ROCK1, CYP3A5, CHMP3, CISD2, HMGN2, PRDX1, SHMT2, MRPS35, UBC, ARPC2, USP47, ARF4, ZFC3H1, DNAJC3, PRRC2C, AK3, RPL36A, ATP6V1G1, STOML2, PTOV1, CMTM6, MGST2, CCT5, MACROH2A1, THRAP3, ZNG1A, MOB1A, CRK, RSPO1, RPL35A, RBBP7, LAMTOR2, CDC42BPA, RBM47, ROMO1, FXYD3, PAK1, OAZ1, RPS3A, NPC2, DNPH1, RPS21, DSTN
